Paper: PMC6045677
Gene lists read by software from the paper's tables and supplementary files (Rummagene). Names were converted to human gene symbols, whatever the organism studied; row order is not kept.

Column: 41467_2018_5030_MOESM5_ESM.xlsx-P_0_05-Unnamed_2
Caption: uptake in experimental brain metastases correlated directly with that of paclitaxel, vinorelbine, doxorubicin, and lapatinib4,10,**2**  Supplementary Data 2
Genes (892): POLD3, SOHLH2, CEP95, DBN1, NFATC2, ZNF649, TOP2A, RANGAP1, ENPP1, FSIP2, CBX5, ATP10A, RIC8A, AURKA, SYNE1, HLA-A, TFCP2, TIAL1, RCN1, PROM2, RAP1A, ASPH, PLPP5, SLIT2, PGK1, PUS1, TMEM14B, RPS6KA2, LETMD1, GTPBP3, DBR1, IGFBP5, ZNF141, ADD3, RUFY1, CUL2, MANSC1, ZNF587, NFKBIE, IFT52, HMMR, NAV2, KLHL24, CERS2, CLEC3B, AP1S2, NPFF, NAA16, DSG2, POLR1H, KHDRBS3, PRKCA, USP25, FTO, ZNF569, KRAS, SPAG16, ST3GAL3, PTPRJ, PLXNA4, SYCE2, KCTD2, MAGI1, TBL1XR1, LANCL1, IP6K2, LRATD1, CADM1, MRTFB, SLC25A27, ANKRD11, AGPAT1, DLG5, LY6K, FAM217A, KCNQ5, MMP24, TLK2, ACP1, S100PBP, CPLANE1, EMC4, HYI, FBXO11, TRANK1, TRIB1, RYBP, DYNC1H1, SYNJ2, TFCP2L1, PCGF5, AQP11, DNAJC3, CHMP1B, ZXDC, LRP11, CIBAR1, KDELR1, TRIM37, NUDCD2, CCDC124, CFAP70, AP2A2, KDM3A, PPM1F, SEL1L, CARD8, PTPRF, MTO1, ZDHHC12, DUSP23, KDM6A, ARSK, ZNF85, ANK1, METTL6, BMP2, NOL3, CMKLR2, RPRD1A, SNX14, TMEM209, HEY1, UQCRC2, IVNS1ABP, CLN8, GCAT, TAPBPL, ZNF836, MED11, QTMAN, PLEKHA7, PIP4K2B, PIMREG, GLS, SEPSECS, SULT1C2, PAPPA2, IFITM1, USP19, CDKN2D, MCFD2, ICA1L, TMEM234, CLASP2, MEIOC, SPSB1, GRIP1, SYNCRIP, HLF, FAM222B, ZFP2, PBRM1, PPIP5K1, DCLK1, PPP2R3C, ATP5MC1, TNKS2, DGLUCY, POLA2, DPYSL3, EXOSC3, MAFB, CDH11, GTF3C3, MPP4, EPPK1, MAML1, PITX2, ADGRG6, SCN9A, PTPRG, ZNF721, FBRSL1, TLR4, NAV3, PPARA, KDELR3, TBC1D2, TMEM17, CALCOCO2, TMEM67, CEP83, LRRN1, DDAH1, MIF, HOXB6, ST7L, ADAMTS17, DHPS, SKIC8, UBXN6, ACSL1, PTTG1, ZFP36L2, SVBP, FLII, SLC30A6, ARMCX1, MFAP3L, F11R, GAPDH, KPNA4, LRRK2, MX2, PEG10, ADORA2B, NLRX1, MTMR3, RPL3, SLC35A2, BMP1, AKR7A2, ARPC5, ABAT, PTK7, LMO7, ZNF608, SOWAHC, PELI2, DAZAP2, SNX5, MICALL1, ANKRD28, TMEM138, PITPNM2, RBMX2, SMIM14, SLC47A1, LIMK2, GNAI3, SEH1L, MOSPD1, SIGLEC15, PRDM6, MEI1, EAPP, STYX, MRPL38, ABCF1, SPIDR, IQCE, HERC4, AGTRAP, DYNLT2, AREL1, ANTXR1, CNOT11, ZNF362, NABP1, VEZT, ACTB, GREB1, NRK, TEAD3, SFXN3, COP1, PITPNB, SPDL1, EEF1AKMT3, MYO10, HSD17B8, EIF5A, KLHL35, DSE, NET1, SPOCK3, BCL9, ENO1, SYNE2, CCDC198, PACRG, ARID5B, METTL9, ATG16L2, ZNF507, HECTD1, PKNOX1, CAMK2N1, TFG, ELP6, LMO4, CTHRC1, LRRFIP1, CNOT6L, TCF19, PPM1B, CSRNP3, CASP7, SLC35H1, GRIK2, BCL6, TMT1A, FAM149A, VPS9D1, GPX2, RFX3, DIP2C, CEP70, NDUFV3, SSR3, DGKE, CCDC68, S100A6, RALGAPA1, GRM7, MRPS15, MRPL48, CTBS, HSPA1A, PDPK1, NENF, SLFN13, EMC1, YIPF3, DNAJC7, GLYR1, CTNNB1, DCTN2, TPGS2, MCAM, PRR16, B2M, CPNE4, GLYCTK, PTP4A3, ETFBKMT, MIA, PCDH19, NUMBL, MCC, ZPLD1, SC5D, MMP16, CDS1, ABCC5, CHORDC1, CREM, PUS10, LYN, CXCL2, PUS3, KLF12, ZBTB22, ITPR2, DCDC2, AUNIP, A1BG, SRR, TNFAIP1, CNTNAP3, SRSF1, YY1AP1, CYB5R3, NCAPD3, FIBP, TFAP2A, ELAVL1, NUP155, IDH2, SIRT3, CFAP157, GPC4, NGF, MMP1, EIF3J, RBBP5, PLCD3, PIAS2, FGF14, FAM120AOS, GRM8, PLXNA2, LEF1, ADGRL3, FSTL1, DGAT2, HERC1, TMSB15B, ZNF333, PDS5B, TMEM260, SERF2, SASH1, TNFRSF11B, SHLD1, KLHL23, MBNL1, DENND10, MTSS2, RAB23, SCD5, LY6H, DCC, PPIH, NLN, MTUS1, INPP5B, GGCT, ABCF2, EP400, CUL4A, SPRY1, AGBL3, CDCA3, DCP1B, EIF2B1, FAM43A, KCNA3, MOSMO, HNRNPD, SPDEF, NSMAF, SLC44A3, THEM4, ARSB, OCA2, SLC35B2, TRNAU1AP, AHCTF1, LCTL, RREB1, RUFY2, ABTB3, RGS7, LTBR, LRRC37B, PRMT2, SIRT5, FERMT1, HVCN1, PDE8A, LDLRAP1, ITGA6, APOM, ALDH1B1, WDR89, SUSD1, DDRGK1, ITGB5, MYBL1, AVPI1, NKAPD1, PXMP4, KCNIP4, SMAD2, DZIP3, SLC14A1, ACTR3, IFT140, SMIM24, FLRT2, SEC23B, SLC25A35, NTRK3, CLYBL, FRA10AC1, ASB8, FGD2, TUSC3, CXXC4, PPP2R2D, USP51, CAPRIN1, PECR, DOCK1, DXO, NCBP3, NFU1, PRKACB, RING1, SNED1, SLC25A36, RAD52, P4HB, OSGEP, RTN1, SLC22A15, RPUSD3, CBX3, GLUL, FAM8A1, MIEF1, SLC6A6, ZNF148, EIF2B3, ABHD12, APIP, PLAAT1, CFAP44, HFE, DYSF, ZNF236, GJB2, MAD2L1BP, ALDH3A2, PWWP2A, PTPN4, DOCK2, MTA1, CPSF2, STX16, NDST2, ELOVL7, ACSS1, UBE2G2, DTX4, ANKH, SLC29A2, APOC1, YPEL5, FAM24B, KCNK1, WDHD1, RGMB, ZBTB11, SLC23A2, CDCA5, TTC9, PTPN14, ADAMTS9, TPI1, CNPY2, TSEN15, SLC39A6, PEX19, CCZ1B, SDHB, RALB, PBX1, BBS1, PDHA1, ADCY6, DLAT, ATP7A, DHRS13, FCHSD2, TRHR, AHDC1, CALHM2, RBPJ, PBK, IKBIP, ZFYVE28, FN1, LYPD6, DCAF17, LDB2, IFITM3, HIP1, FGFR1, NMD3, NFKBIL1, ASAH1, DNAJC18, MYO18A, RPL7A, AP3S2, SPRED2, TSPAN2, FANCF, MAOA, CELF2, PPM1E, MXD4, ZFPM2, SBNO1, USF3, FAM124A, DCBLD2, KDM8, DR1, PFDN6, HMGN4, STK36, RPL23A, TRIM36, FBXL2, EFHD2, ABHD2, FBXO3, TATDN1, FZD3, HSD17B1, NPM3, ADGRL1, FDFT1, RICTOR, TOX4, ERI2, KDM6B, SNX7, FHL1, CDK6, ANAPC15, HSDL2, TAS2R10, ICAM1, SPECC1, NEXMIF, SLC25A46, LGALSL, BSCL2, PRR29, GNA13, RRP8, RBM4B, CRTAP, PGAM2, ANKRD18A, TRPS1, ZDHHC21, RNF126, EGR3, DOCK9, AFF3, BLTP3A, DNAH7, TAF8, RDH13, KLHL3, GADD45B, TMEM107, TMEM163, MAPK1, GARNL3, GZMA, SIX4, ENSA, SERPINB1, ST3GAL1, RFK, THBD, AP1M2, MGST2, ICE2, NALCN, IGFBP1, SNRK, EMP1, EHD1, LEAP2, ANKRD6, MRPL30, FNDC3A, SH3KBP1, CD59, DDO, MCRS1, PACS2, UBE2I, HEBP2, RASSF9, ANKRD37, CDK17, NCOA7, ARHGAP32, TRPM8, GPATCH2, NHS, SAFB, CCBE1, NNMT, CALN1, PLEKHF2, UHMK1, TRIP13, DTD2, PDE4D, TMPRSS12, MRPS18C, POLR1G, PRDM2, DRC12, KLC3, RPL10A, LNX1, E2F8, SKAP2, RCAN3, RETREG1, UHRF2, NCOR1, ANXA3, FGFBP3, JCAD, C4BPB, ULBP2, IRF2BP2, SHISA3, TAF15, LARS1, TSNAX, APOOL, UCP2, SH3D19, PAPSS2, OSTM1, ZSWIM6, NOL4L, MBNL3, FOXO1, ESCO1, ARL4C, SSX1, CD24, SLC25A43, ZNF496, NPR3, TLCD5, YIF1B, SESTD1, LOXL2, ST6GALNAC5, SNUPN, LSM5, FNTB, C17orf58, TBXA2R, IFI30, NEDD1, LNPK, NEK4, ADSL, GCLM, TOR3A, DENND1B, LIAS, TSPO, SLC16A5, NPAS3, C1RL, POLR3B, SEC24D, YPEL3, UBALD2, TIMM50, CLEC2B, RPL24, BRWD1, TTC28, MAP4K5, ARHGAP6, NELFE, PHF8, NREP, RNF213, SP4, SLC38A4, NFATC1, RCC1L, SETDB2, MATN1, ZBTB2, TIMP2, ING2, BEX5, ZNF682, FCF1, MGAT4A, QNG1, DBF4, RASD1, SMARCB1, FMNL3, GOLGA8B, MRS2, HNRNPM, NDUFA6, LZTFL1, ARAF, RNF32, ESYT2, DCAF11, FLOT1, PPP1R10, LAYN, RACK1, RIMS2, ZNF25, CLDN18, PDHB, DOCK5, FZD4, PTGR1, MED6, SAV1, AP4S1, SLAIN2, MAPK14, TTC39A, CYP20A1, ZNF660, NUSAP1, PAPOLA, GOSR2, SOX2, CLDN1, MTCH1, FOXP2, LBH, NUP210, MATN2, PRRX1, ERFE, AKAP9, PFDN4, COQ3, ZNF827, USPL1, MKI67, FBXL17, TOR4A, ZNF641, STAT1, PCNX1, SMAD1, EPS8L2, ARIH2, PLPP3, TSC22D2, BLID, TTC1, DYNC2H1, ZNF846, GPM6A, DUSP4, RBM11, FNBP1L, MRPL43, UBE3A, SEC22B, PLXDC2, CFLAR, HSF2BP, CTSZ, EXT1, CPNE8, MTMR9, ASL, RXRB, ALKBH3, TBC1D16, TTC27, SLC26A7, EREG, MAGEB2, GXYLT1, PPHLN1, WASL, DEPP1, IL17RE, SGF29, LRRC8E, HLA-F, SAMHD1, UNK, GSN, GNAS, UBASH3B, BCR, PEA15, ZNF451, ROR1, KLHL4, MICAL2, DMD, DUSP1, KRT8, MAN1B1, FBXO5, VARS1, MAP3K20, TSR1, EEF1AKMT2, RAB2A, WNT3, RPS27A, SERPINA1, HLA-C, YTHDC1, GRK5, TAGLN2, HINT1, DEF6, SLC60A2, PIK3R1, EFHD1, MIMS2, AXIN2, BEND5, ADARB1

Column: 41467_2018_5030_MOESM5_ESM.xlsx-P_0_05-Unnamed_84
Caption: uptake in experimental brain metastases correlated directly with that of paclitaxel, vinorelbine, doxorubicin, and lapatinib4,10,**2**  Supplementary Data 2
Genes (878): ARHGAP6, UHRF2, SRSF1, PDE4D, MYO10, BBS1, MOSMO, PBK, FLII, MGST2, CALN1, CARD8, PTPRF, PDPK1, RUFY1, EPPK1, NAA16, MCC, AFF3, IFI30, GPC4, GNAS, MAPK14, FAM222B, ANXA3, KDELR3, UNK, ADD3, LEAP2, PGK1, ENPP1, KRAS, RASSF9, BCL6, ZBTB2, DBR1, ADAMTS17, DCLK1, SNRK, PFDN4, FAM124A, LY6K, NLRX1, EIF5A, TIAL1, NHS, WASL, IFT52, BMP2, ZSWIM6, SESTD1, RASD1, NNMT, SVBP, RACK1, CCZ1B, SC5D, DSE, SNED1, DNAJC18, NFU1, PGAM2, NFKBIL1, UQCRC2, MAP3K20, TAGLN2, USPL1, AKR7A2, MBNL1, SUSD1, LNPK, HMGN4, B2M, ABCF2, ZNF148, ACTR3, CBX3, AQP11, GSN, CCDC198, MMP24, PWWP2A, PDHA1, PPHLN1, ZNF85, SYNE2, SH3D19, SPECC1, SH3KBP1, RCN1, ARIH2, HOXB6, TLCD5, PECR, IFITM3, DDO, NPAS3, GZMA, ANAPC15, CLYBL, GNA13, YTHDC1, TOR4A, SMAD1, MATN2, LYN, CUL4A, SGF29, ARMCX1, NOL4L, IDH2, CLDN1, CPLANE1, FSTL1, ATP7A, BCR, APIP, TRPS1, AHDC1, MRPL48, SLC6A6, LRRC8E, ANTXR1, NMD3, CALCOCO2, RNF32, FSIP2, PAPPA2, MCRS1, LSM5, ST6GALNAC5, ASAH1, DGKE, ATP10A, TMEM138, METTL6, PPM1B, SSX1, RBM11, ZDHHC12, GTF3C3, SSR3, ICA1L, PXMP4, ULBP2, PBX1, HERC4, UBE2I, EGR3, TSEN15, RRP8, GRM7, NLN, ALDH1B1, MTSS2, GXYLT1, HSDL2, HLF, EIF3J, LNX1, MAGEB2, DMD, HLA-F, ELP6, CTSZ, RAB2A, MTMR9, SLC16A5, TTC27, PIP4K2B, NET1, PDHB, DTX4, LRP11, ACP1, MBNL3, TNFRSF11B, DEF6, ZXDC, SLC60A2, ZBTB22, MMP1, CBX5, YY1AP1, FRA10AC1, MEI1, MCFD2, TAF8, CNOT11, CFAP157, MAFB, MRPL30, ANKRD11, CUL2, DUSP4, RAD52, TOX4, CFAP70, RBM4B, CXXC4, PEA15, AGBL3, ANKRD18A, IVNS1ABP, PPIP5K1, RBMX2, KDM6B, TLR4, HECTD1, NEXMIF, ZDHHC21, RAB23, PRDM2, LY6H, MRS2, APOOL, ADGRL3, NCOA7, SLC25A35, AUNIP, LIMK2, CAMK2N1, ZNF333, MEIOC, GJB2, PLPP5, CASP7, CCBE1, EFHD2, PRKCA, DOCK1, SLC25A27, TRNAU1AP, AURKA, PEG10, TAPBPL, RGMB, FAM24B, HYI, EPS8L2, USP51, IFT140, TAS2R10, SNX14, POLR3B, QNG1, CDS1, HERC1, FMNL3, RUFY2, ZNF846, DYSF, KCNQ5, KCNK1, ZFP36L2, YIF1B, ADAMTS9, ATG16L2, PPIH, GNAI3, DYNC1H1, DDRGK1, DCBLD2, U2AF1, NELFE, ZFYVE28, PUS10, TFAP2A, TRHR, SP4, SLC29A2, GAPDH, DENND1B, TFCP2L1, SAV1, AP4S1, FNBP1L, DOCK9, PIK3R1, ZNF836, GLYR1, ELAVL1, HNRNPM, LAYN, FAM217A, C4BPB, THEM4, TMEM17, USF3, PLD1, NALCN, NPR3, A1BG, AP1M2, LDLRAP1, FGFBP3, PLCD3, RETREG1, OSGEP, ASPH, MCAM, FDFT1, MRPL38, NGF, SFXN3, MIEF1, NUP155, ADGRG6, FERMT1, PIAS2, FZD4, ST3GAL3, NEDD1, ARL4C, CALHM2, SLC35B2, ZFP2, FOXO1, ASL, MTMR3, BSCL2, DNAJC7, DRC12, PIMREG, VEZT, ADGRL1, HFE, LMO4, EMP1, YPEL5, SLC47A1, ABCF1, STK36, DEPP1, SIGLEC15, CTNNB1, SLC23A2, TMEM67, TBL1XR1, NRK, SYNCRIP, NCAPD3, CTBS, PCGF5, ZNF362, POLR1G, ZNF236, NCBP3, MGAT4A, CLEC2B, PITPNM2, DNAH7, TNKS2, SLC39A6, RALGAPA1, IGFBP1, MKI67, ALKBH3, ATP5MC1, NFATC1, SPDEF, LYPD6, TAF15, CNTNAP3, PITX2, LZTFL1, ANKRD37, ZPLD1, SLC22A15, CIBAR1, ALDH3A2, RPRD1A, PPP2R2D, ST3GAL1, GLS, SMIM14, EEF1AKMT3, CERS2, KCTD2, ZBTB11, TFG, SMAD2, AXIN2, SPOCK3, AHCTF1, EXT1, GPM6A, DNAJC3, RICTOR, IP6K2, NPM3, STAT1, ADCY6, PUS3, YPEL3, CYB5R3, PHF8, P4HB, CNOT6L, MIF, NFATC2, SNUPN, HVCN1, TSPO, S100A6, CAPRIN1, MAPK1, RTN1, PPARA, CCDC68, ERI2, ZNF649, WDHD1, DYNLT2, MICALL1, PRRX1, MIMS2, CEP70, PLXNA2, GADD45B, ADORA2B, TTC28, PLPP3, PRR29, GCAT, MAGI1, STX16, LEF1, SMIM24, GLUL, CDK6, CELF2, SLC38A4, DLAT, NUDCD2, PRR16, ASB8, GLYCTK, LRRK2, MAD2L1BP, EMC4, TMEM260, DCDC2, TSR1, IGFBP5, SASH1, HSD17B8, SEH1L, KDELR1, ANKRD28, PITPNB, LGALSL, NUP210, DZIP3, PTPRG, MTA1, SLC44A3, PLEKHF2, SNX5, NEK4, DCP1B, CDCA3, EXOSC3, TMPRSS12, EHD1, SHLD1, PTP4A3, SLC25A46, PTGR1, MAN1B1, ZNF141, RGS7, GARNL3, PTTG1, MRTFB, ROR1, PACS2, KLF12, ZNF660, RYBP, ERFE, TSC22D2, EMC1, HEY1, HIP1, SKAP2, FOXP2, AKAP9, BEX5, AP3S2, FAM120AOS, HLA-A, SIRT5, ELOVL7, BLID, RCAN3, DENND10, FNDC3A, VPS9D1, ZFPM2, LARS1, OCA2, BCL9, ZNF641, PRDM6, UBALD2, ZNF451, BEND5, HNRNPD, PKNOX1, E2F8, DBF4, LRRN1, EFHD1, FLRT2, LOXL2, THBD, PELI2, PFDN6, RIC8A, GOSR2, MYO18A, AGTRAP, FANCF, OSTM1, ARPC5, EIF2B1, ABAT, CADM1, PTK7, MANSC1, HSD17B1, MOSPD1, TSPAN2, POLD3, RALB, TBC1D16, UHMK1, TBXA2R, ZNF721, ESCO1, TIMM50, PPM1F, CREM, TMEM209, USP25, ABHD12, CHORDC1, CDH11, LBH, ZNF587, UBE2G2, SLFN13, KDM3A, KLHL3, WDR89, SIRT3, PLXDC2, FBXL17, EIF2B3, NREP, TRIB1, MRPS18C, PLEKHA7, HMMR, HLA-C, TMEM163, SEC22B, TOR3A, SLC25A36, LCTL, CEP83, TATDN1, CRTAP, SOX2, SULT1C2, DYNC2H1, PPP2R3C, ZNF827, PACRG, CD24, MTUS1, NKAPD1, LETMD1, SOWAHC, SNX7, HSF2BP, FHL1, ITPR2, LANCL1, C17orf58, ANKRD6, DCTN2, PRMT2, DPYSL3, DTD2, RPL24, KCNIP4, GGCT, CLASP2, C1RL, DDAH1, NAV3, CD59, SRR, LDB2, KLHL23, RPL23A, LIAS, IQCE, CDK17, MIA, BLTP3A, ST7L, FBXO11, DGAT2, RNF126, FCHSD2, SLAIN2, CFLAR, MX2, TTC9, SEL1L, TIMP2, ZNF496, EREG, ICAM1, DOCK5, FCF1, NDUFV3, JCAD, SHISA3, MICAL2, CFAP44, GRK5, PUS1, ACSS1, CDCA5, UBE3A, GRIK2, ARID5B, STYX, SYCE2, CTHRC1, SLC35H1, FBXO5, SYNE1, SLC14A1, PDE4DIP, PPT2, CSRNP3, FLOT1, FAM8A1, BMP1, SLC25A43, PEX19, LRRC37B, MMP16, ABCC5, TOP2A, UBASH3B, NABP1, CPSF2, GRM8, SEC23B, AP2A2, NSMAF, KCNA3, NDST2, EEF1AKMT2, TRIM37, ARHGAP32, COP1, IL17RE, DHPS, MRPL43, TRANK1, TBC1D2, DGLUCY, DDHD1, ACSL1, MRPS15, PAPSS2, GRIP1, SLC35A2, SAFB, PDS5B, CCDC124, KLHL4, PBRM1, MTO1, DLG5, FTO, NOL3, DBN1, FBRSL1, TPGS2, APOM, ZNF507, RDH13, SLC26A7, ETFBKMT, SCD5, PAPOLA, TRIP13, ENO1, SDHB, WNT3, RCC1L, ZNF25, ADSL, RPS6KA2, TTC1, ARSB, CLN8, MAP4K5, TUSC3, MXD4, KPNA4, RING1, ABTB3, YIPF3, NPFF, NUSAP1, CLDN18, DSG2, MAML1, ITGB5, NDUFA6, POLR1H, RXRB, S100PBP, EAPP, GREB1, FGFR1, TNFAIP1, CHMP1B, FGD2, TEAD3, FN1, PLAAT1, SYNJ2, PTPN14, SETDB2, AGT, LRATD1, TSNAX, MFAP3L, DCC, AREL1, SPRED2, ESYT2, FIBP, AGPAT1, KDM8, RFK, HEBP2, KDM6A, HSPA1A, ANKH, RPS27A, METTL9, DIP2C, NTRK3, PCDH19, MPP4, GTPBP3, SIX4, SEPSECS, RBPJ, NUMBL, GOLGA8B, IKBIP, DUSP23, LMO7, KRT8, ENSA, PTPN4, PDE8A, DCAF17, TMEM107, CPNE4, F11R, QTMAN, KLHL35, CMKLR2, SOHLH2, FBXL2, TLK2, SMARCB1, FAM43A, POLA2, MED11, PTPRJ, TMSB15B, CLEC3B, RPL10A, MED6, FAM149A, ZNF569, TRIM36, DR1, MTCH1, RANGAP1, DXO, SERPINB1, PRKACB, KLHL24, VARS1, SPDL1, HINT1, RPL7A, BRWD1, RNF213, NCOR1, INPP5B, APOC1, ABHD2, ANK1, KLC3, SCN9A, ZNF682, SERF2, TMT1A, TMEM14B, MATN1, DOCK2, PPP1R10, SAMHD1, DHRS13, GCC2, CXCL2, AVPI1, ICE2, DUSP1, AP1S2, GPALPP1, PCNX1, CEP95, ARSK, LRRFIP1, KHDRBS3, ARAF, TMEM234, DCAF11, SEC24D, ADARB1, PLXNA4, ING2, SPAG16, CYP20A1, TPI1, CEBPD, COQ3, RBBP5, FGF14, NFKBIE, USP19, RPUSD3, IFITM1, RREB1, ITGA6, FBXO3, IRF2BP2, PPM1E, MAOA, PROM2, UCP2, ACTB, ZNF608, SPSB1, TTC39A, NAV2, SKIC8, DAZAP2, TFCP2, EP400, TCF19

Column: 41467_2018_5030_MOESM5_ESM.xlsx-Absent_in_Leaky_and_NON-Leaky-Unnamed_2
Caption: uptake in experimental brain metastases correlated directly with that of paclitaxel, vinorelbine, doxorubicin, and lapatinib4,10,**2**  Supplementary Data 2
Genes (371): HOXC8, C3orf62, CMTM2, ITK, RASGRP4, ESRRB, GFM1, ARGLU1, CNMD, RREB1, MYO3B, MTHFR, ARMC8, ZBTB12, RUBCN, IQCF1, FBXW10B, IRF5, SPNS3, RFX4, ADD2, JPH4, CRMP1, JMJD4, GNRH2, THAP2, DRC7, DLGAP1, KCTD15, IRAG2, IKZF1, VSIG1, CADPS, OOEP, PAX8, TOM1L2, RPH3AL, LOC728743, NME8, GUCA1B, COPE, RAD52, HS6ST3, TTLL11, ATP9B, JCAD, BMPR1B, GRK5, ARHGAP6, AKAP13, CR2, GABBR2, RRP7A, LDB3, AXDND1, MAP3K6, ARHGAP27, SLC39A3, ITLN1, PCDHAC2, PPFIA1, OSBP2, CSF1, ATG16L1, TRPM6, ALPK2, CPLX2, MCHR1, TNXB, DRD5, MYOT, TOX4, EFCAB14, PNLIPRP2, PCDHGA1, SH3GLB2, FBXW12, DCLK2, ZDHHC14, SVEP1, CASZ1, GNGT1, LMOD3, DHDH, GABRA1, ARHGAP26, SACK1A, PATZ1, KCNH4, SLC52A3, SOBP, DDX51, MICALL2, POLR3E, SLC24A4, NXF2, BCL3, ABHD1, FGF17, LTK, STIM1, PLAGL1, ITPRID1, RGS20, LANCL2, KCNMB1, FAM153A, PAX3, NDOR1, CHST6, SCPEP1, ARID5B, TNRC18, ASCL1, CATSPER2, MIOX, ACP3, ACACB, CD8B, NES, DNAJC13, PZP, SLCO2A1, AKAP12, ZNF503, SLC27A5, DIPK2A, NUP54, FRMD8, DDX28, PDLIM5, AMN, SLC25A4, PTGIS, GPLD1, OBSCN, TEX15, LPAR3, TRAF3IP3, UGT1A6, MOGAT2, CROCC, SLC15A3, CLRN3, ADCY1, HYDIN, DCAF7, CATSPERB, TMEM234, ACRV1, H2AX, DAPK2, SERP2, UCMA, DHX34, KCNE4, CATSPERT, KYAT1, C16orf82, HTN1, ANKRD16, GH2, CELF4, SEC16B, BCL2L1, DNAH3, SLC15A2, SPHK2, DHH, LIPC, PCDH8, PTOV1, OR3A3, GBP4, TEX9, GDPD1, LIPJ, IHO1, MSMB, SURF1, C9orf85, OR14J1, AP1M2, UBN2, EGR4, GLI3, FBXL17, CAMK2A, CDK20, MUC1, DNAJB12, MCM3AP, AKAP3, NBEAL2, HELZ2, CDH9, KISS1R, LOX, LDHC, CC2D2A, KRTAP4-11, C6, KIAA1549L, TRPV2, SBSPON, ZFP41, RAB7B, LKAAEAR1, M1AP, ZNF710, ZIC5, PHIP, HOXA5, KRTAP4-12, SERPINB4, SARDH, PML, GLYCTK, GHRL, STS, TFAP2A, HCN4, COX18, OTP, MYO7A, GPR107, TRIM55, B4GALNT4, CASP10, PLXNA4, QTRT2, SOX18, VSIG2, MAN1C1, BCL2L14, HYAL4, HPS1, DCAF12L2, RGS13, TCAF2, IL17D, SNX8, ZNF641, KLRD1, ITPKB, FRYL, ASMT, SPRR4, PTPRC, MRTFB, MORN1, ADGRG5, USP25, GLI4, STPG1, ADAMTS18, OSGIN2, HOMER2, CD226, SLC35F4, CLDN1, KLHL28, PCNX1, ZBP1, CYP3A5, SVOPL, MMP28, SCML4, ANKS6, CRISP1, CASP8, HFE, TTC17, KLC3, MNMIP1, TACSTD2, SYN2, USP2, USE1, URGCP, TRPC4, DNAJC16, CTNNA1, TBX20, CERS5, PITPNC1, CCR10, SPDEF, GPM6B, SLC28A2, SPN, RARA, BUD23, TEPSIN, NCAM1, L3MBTL4, DCAF12L1, MYT1L, ADAM29, TRIO, EPN3, GALK1, ZP1, NETO1, RNF26, MAP3K8, MYH8, SGSM1, CORIN, DIXDC1, LYPD5, PRSS36, SLC10A4, FA2H, IL40, SCN4A, N4BP2L1, ZNF488, TMLHE, INPP4B, OR10A3, ATP8A2, MTSS1, VAC14, TMEM242, RSU1, PER3, LILRA5, ESX1, PLCB4, NNAT, SLC6A19, KCNJ4, GP1BB, FCRL5, ATP23, SCGB1D1, ZNF362, FPR2, LRRN4, SH3GL3, KCNIP3, ZBTB7A, KCNH6, AGTR1, CBARP, AKAP9, RGL3, CDYL2, H1-7, ZNF614, CDH6, NLRX1, PKP3, HOXA10, CDS1, SLC9A9, DPP9, EPC1, LY9, SLC46A1, TRMT9B, MYPN, TCP11L2, EPB42, TAB3, TMOD4, BCL2L13, C1QTNF2, RGS3, TAF6L

Column: 41467_2018_5030_MOESM5_ESM.xlsx-Absent_in_Leaky_and_NON-Leaky-Unnamed_53
Caption: uptake in experimental brain metastases correlated directly with that of paclitaxel, vinorelbine, doxorubicin, and lapatinib4,10,**2**  Supplementary Data 2
Genes (368): EFCAB14, SLC15A2, CDH9, AXDND1, LILRA5, TOX4, TRPV2, BCL2L1, SCN4A, PLAGL1, SLC27A5, C16orf82, RGS13, B4GALNT4, SLC52A3, CCR10, OOEP, DCAF7, AP1M2, ABHD1, TBX20, PNLIPRP2, CROCC, KISS1R, EPC1, DCAF12L2, GABBR2, TRIO, POLR3E, SH3GLB2, INPP4B, LDB3, SCPEP1, KCNMB1, DCLK2, SPNS3, ASMT, RGS20, KCNH4, COX6A1, ITPRID1, PPFIA1, ATP9B, GALK1, VAC14, HS6ST3, COX18, SNX8, IRF5, RPH3AL, TCAF2, LYPD5, CERS5, PTOV1, ARHGAP27, SCGB1D1, ADGRG5, PML, USE1, GHRL, MSMB, SLC28A2, SOBP, MYH8, LIPC, SLC10A4, CORIN, SPHK2, RARA, L3MBTL4, ZBP1, IL40, TMEM234, GDPD1, GNRH2, SVOPL, H2AX, ESRRB, CSF1, HTN1, DLGAP1, EPN3, DPP9, MYO3B, ITK, SVEP1, DNAJB12, QTRT2, DHDH, DDX28, PCDHGA1, OSGIN2, FRYL, HYAL4, UCMA, FAM153A, BMPR1B, CDH6, TRPC4, OSBP2, CPLX2, PKP3, MYO7A, CDYL2, NCAM1, TOM1L2, ATP8A2, AKAP13, C6, KIAA1549L, SPRR4, PCNX1, SARDH, H1-7, OR10A3, OR3A3, TMLHE, DRD5, PLCB4, HYDIN, SLCO2A1, OR14J1, LPAR3, BCL3, NXF2, ARMC8, OBSCN, SLC39A3, C9orf85, TAF6L, CELF4, ARGLU1, DHH, GABRA1, USP25, KCNJ4, SCML4, SLC35F4, ANKS6, KLRD1, AGTR1, PRSS36, ADCY1, ITPKB, CASP8, GPLD1, LKAAEAR1, NDOR1, KCNIP3, ALPK2, MYOT, RGL3, LOC728743, CATSPER2, TNRC18, FBXW12, GPR107, GNGT1, PITPNC1, GP1BB, SPDEF, MMP28, DAPK2, ZNF488, DHX34, BUD23, FCRL5, GLI3, TTLL11, UBN2, KRTAP4-11, PAX3, RRP7A, LIPJ, KYAT1, ZIC5, RAD52, SPN, CR2, IQCF1, SURF1, LOX, VSIG1, RUBCN, CATSPERB, ITIH4, HELZ2, CASP10, UGT1A6, TFAP2A, AMN, MOGAT2, CNMD, CD8B, CC2D2A, CEL, HFE, URGCP, CASZ1, ITLN1, PHIP, TRPM6, ACRV1, KCNE4, CLDN1, SGSM1, JPH4, MRTFB, FBXL17, PZP, ANKRD16, FPR2, HPS1, STS, MTSS1, KLC3, FGF17, TEPSIN, GUCA1B, SLC25A4, STIM1, KCTD15, SLC15A3, GRK5, LTK, CHST6, PTGIS, MUC1, MIOX, CRISP1, PLXNA4, HOMER2, TAB3, MAN1C1, PATZ1, TTC17, RFX4, DCAF12L1, MAP3K6, SERPINB4, DNAJC16, ADD2, MYPN, GH2, IKZF1, SERP2, DIPK2A, ATP23, ZNF362, CBARP, EGR4, EPB42, PCDH8, ARID5B, LDHC, ZNF614, JMJD4, TMEM242, N4BP2L1, HOXC8, TNXB, ACACB, ADAM29, CADPS, COPE, USP2, SYN2, AKAP3, ZBTB12, DIXDC1, C1QTNF2, VSIG2, TRIM55, FBXW10B, ZNF503, SACK1A, KRTAP4-12, IRAG2, PAX8, DRC7, ARHGAP6, CTNNA1, GPM6B, JCAD, MICALL2, BCL2L13, CRMP1, CMTM2, SEC16B, ATG16L1, CD226, SH3GL3, AKAP9, GLYCTK, NLRX1, ZFP41, ESX1, LY9, NBEAL2, HCN4, NES, MNMIP1, CATSPERT, MTHFR, SLC46A1, ASCL1, CAMK2A, NNAT, FA2H, NME8, KCNH6, GBP4, C3orf62, MAP3K8, CDK20, ADAMTS18, PER3, MCHR1, RASGRP4, NETO1, RNF26, OTP, TEX9, CDS1, IHO1, PTPRC, TEX15, CLRN3, ACP3, SOX18, ARHGAP26, TCP11L2, ZBTB7A, MORN1, MYT1L, DNAJC13, RSU1, TRAF3IP3, LRRN4, PCDHAC2, MCM3AP, RGS3, GFM1, DDX51, RAB7B, CYP3A5, ZNF710, ZP1, AKAP12, TRMT9B, BCL2L14, HOXA5, IL17D, SBSPON, SLC9A9, SLC6A19, TMOD4, ZFC3H1, HOXA10, LANCL2, M1AP, NUP54, ZNF641, DNAH3, PDLIM5, STPG1, TACSTD2, FRMD8
